Source: Rummagene, which extracts columns of genes from supplementary tables. Genes are given as human symbols even where the study used another organism, and not in the table's order.

Genes (8): C12orf57 C4A C3 C5 C6 C7 C9 C2
Column: mmc1.docx-2-No; mmc2.docx-2-No

Paper: PMC12743553
